Source: Rummagene, which extracts columns of genes from supplementary tables. Genes are given as human symbols even where the study used another organism, and not in the table's order.

Genes (9): RPS15 RPS16 RPS17 RPS18 RPS19 RPS20 RPS21 RPS23 RPS24
Column: NIHPP2024.08.20.608703v1-supplement-1.pdf-1-Unnamed_0

Paper: PMC11370354
